Paper: PMC6981234
Source: Rummagene, which extracts columns of genes from supplementary tables. Genes are given as human symbols even where the study used another organism, and not in the table's order.

Column: 41467_2020_14368_MOESM5_ESM.xlsx-Supplementary_Data_2-Unnamed_1
Caption: macaques using mixed-effect generalized linear model (see Methods), and identified potentially age-related (Supplementary Data **2**)  Dataset 2
Genes (178): ABCC3 ABCG4 ABHD12B ABHD15 ACSS1 ADAM23 ADGRG6 ANXA4 APLNR ARHGEF10 ASGR1 BCAN BHLHA15 BICC1 BMP6 C1QL3 C2CD4A C2CD4B CACNA1A CACNA1G CAV2 CCDC80 CD300C CD8B CDH7 CDK6 CFAP44 CFH CHAC1 CHRM5 CHRNA1 CHST7 CISH COCH CPAP CPNE8 CSPG4 CX3CR1 DLK1 DRC1 DTNA EBF3 ELFN2 ENPP1 EPHA4 EPS8L1 EZH2 F5 FADS3 FAT1 FGF9 FILIP1 FLG2 FLNC FMO2 FOLR1 FSTL4 FYB2 GADL1 GAREM2 GCNT3 GH1 GHSR GPNMB GRHL1 GRIA3 GRID2IP GRM8 H4C11 HAS1 HBB HJURP HLA-DMA HSD11B1 HSD17B13 HTR3A IL20RB ITGA10 ITIH1 ITPR3 KAZALD1 KCNAB3 KCNE4 KCNJ14 KIAA2012 KIF24 KLHL30 L3MBTL4 LPA LPAR5 LPCAT2 LRP2 LRRC39 LRRC7 LYZ MAB21L1 MDGA2 MLC1 MME MMP17 MMP23B MORC1 MSN MYB MYO3B NFATC2 NMU NR4A3 NTNG1 NUF2 OLFML2B OSBPL3 PAGE4 PAX7 PCOLCE2 PDYN PLAGL1 PNMA2 PNOC PPP1R1B PRLR PROC PRSS35 PTER PTK2B PTPN3 PTPN7 RAMP3 RBM43 RBM44 RBP4 RCN3 RELL1 RESP18 RHBDL3 RPL3L RPRM RPRML RRM2 SACK1E SCUBE2 SLC18A2 SLC38A4 SLC38A5 SLC4A7 SMOC2 SPINK2 ST6GALNAC1 STYK1 SUSD2 SYCP2 SYT12 SYT17 TC2N TCAF2 TEK TENM2 TEX15 TFPI2 TLE4 TLL1 TM4SF1 TMEM132E TMEM150C TMEM156 TMEM182 TNFRSF10B TNFRSF11B TNS3 TOP2A TRIM67 TUBA8 USH2A WIPF3 WIPI1 WNK4 WNT5A ZC3HAV1

Column: 41467_2020_14368_MOESM14_ESM.xlsx-Sheet1-Unnamed_7
Caption: 1908 genes associated with PCG-open peaks, based on RNA-expression data (Supplementary Data 11 and **12**)  Dataset 11
Genes (1094): AASS ABHD4 ABI1 ACADL ACOD1 ACSL1 ACTR3 ACVR1 ACY3 ADAM28 ADAMTS3 ADCYAP1R1 ADGB ADGRG7 ADGRV1 ADRB2 AFMID AGBL2 AGFG2 AGPAT5 AHCYL1 AHNAK AK5 AKAP14 AKAP19 ALDH1L1 ALDH3A2 ALDH9A1 ALDOB ALOX5AP ALPK1 ANAPC16 ANGEL1 ANGPT1 ANKMY1 ANKRA2 ANKRD49 ANKUB1 ANLN ANXA1 ANXA11 AOX1 APBA1 APH1A APLNR AQP1 AQP3 AQP4 ARFIP1 ARHGAP15 ARHGAP28 ARHGAP36 ARHGAP42 ARHGEF26 ARHGEF3 ARHGEF37 ARID1B ARMC10 ARPC1A ARV1 ASB5 ASTN1 ATP13A4 ATP1B1 ATP6V0E1 AUTS2 B3GALT1 B3GNT5 B4GALNT1 BAALC BANK1 BAZ2B BBOX1 BCHE BCKDHB BCL11B BCO2 BEST3 BET1 BHLHA15 BHLHE22 BIN2 BNIP2 BNIP3L BOC BPNT1 BSDC1 BTD BTG1 C12orf60 C1QL2 C1orf162 C1orf198 C5 C5orf46 C6orf118 C6orf120 C6orf62 C8orf34 C9orf72 CA12 CA13 CA2 CA3 CAAP1 CACHD1 CADM1 CALB1 CALCRL CALHM6 CAMK2A CAMKV CAPSL CARD11 CARTPT CAT CCDC112 CCDC148 CCDC152 CCDC190 CCDC192 CCDC63 CCDC80 CCDC82 CCNB1 CCNJL CCNT2 CCR1 CCR5 CCR6 CCT5 CD24 CD28 CD36 CD38 CD44 CD69 CD86 CD9 CD99 CDC42EP3 CDC5L CDCA7L CDH9 CDHR2 CDK15 CDK17 CDK5RAP2 CDK8 CDS1 CEBPD CELF1 CENPK CEP128 CEP162 CEP41 CEP57 CERKL CERS2 CETN2 CETN3 CFAP107 CFAP210 CFAP221 CFAP418 CFAP44 CFAP54 CFAP90 CHD7 CHDH CHODL CHPT1 CHRAC1 CHRNA3 CHRNA5 CHST9 CIMAP3 CLCA2 CLDN1 CLIC1 CLRN3 CLSPN CMBL CMKLR2 CNIH3 CNN3 COL11A1 COL25A1 COL5A1 COL6A3 COL9A2 COMMD10 CP CPE CPNE3 CPNE6 CPQ CPVL CR1 CR1L CRACD CRADD CRB1 CROCC2 CSF1 CSF1R CSMD2 CSMD3 CSNK1G3 CTBP2 CTDSP1 CTSH CTSO CTSS CTSV CTTNBP2 CTXN3 CX3CR1 CXCR2 CYB5R4 CYFIP2 CYP27A1 CYP2J2 CYTH4 CYTIP CYTL1 DAAM2 DAB1 DACT1 DAG1 DAPK1 DARS1 DAW1 DAZL DBI DCAF12L2 DCAF16 DCLK2 DCLK3 DCPH1 DDAH2 DDC DDIT4 DDR1 DDX31 DDX59 DDX60 DEGS1 DENND2A DENND2B DENND2C DENND4C DEPDC1B DEPDC7 DERA DERL1 DGKD DGKG DIMT1 DIPK1C DKK2 DKK3 DLL1 DMRT1 DNAH11 DNAH9 DNAJC10 DNAJC12 DNAJC25 DNALI1 DNER DNTT DOCK10 DOCK7 DOCK8 DPF3 DPP6 DPT DPYD DRC10 DSC2 DUSP19 DYRK3 ECT2L EDA EDIL3 EDNRB EFNA1 EFS EGLN1 EHD1 EHF ELAPOR1 ELF1 ELMOD1 ELOA ELOVL2 EML1 EMX2 ENOSF1 ENTREP2 EPCIP EPHA7 EPN2 EPS8 ERBIN ERC2 ERCC6L ERGIC1 ERMN EVC EYA1 FADS2 FAF2 FAM107A FAM107B FAM110B FAM114A2 FAM149A FAM151B FAM181A FAM216B FAM241A FANCC FAR1 FARSB FAT1 FAT4 FBN1 FBXL13 FBXL7 FBXO4 FCF1 FETUB FEZF2 FGD2 FGF13 FHAD1 FIBCD1 FIBIN FIGN FIGNL1 FKBP5 FMNL2 FNDC3B FNDC7 FOLR1 FOXO1 FOXO6 FREM1 FRMD1 FRMD4B FRYL FRZB FST FSTL1 FXN FXR1 FYB1 FZD7 GAB3 GABRA2 GABRA5 GABRG1 GALNT10 GALNT16 GALNT3 GALNT5 GDF10 GHR GIMAP8 GIPC2 GJA1 GJB6 GLIPR2 GLO1 GMFB GNA12 GNA13 GNPAT GORAB GPBAR1 GPC3 GPC4 GPD1 GPD2 GPR12 GPR22 GPR27 GPR37 GPR50 GPR62 GPR85 GPRIN1 GRAMD1C GRIA1 GRIK4 GRP GSDMC GSPT2 GYG1 H2AZ2 HACD1 HAPLN1 HAUS2 HCLS1 HDC HEATR5A HEBP2 HEPACAM2 HEXA HFE HFM1 HGF HIF1A HK2 HLCS HLTF HMGCS2 HMGN1 HNF4G HNRNPA2B1 HNRNPC HNRNPF HOXA1 HOXA10 HPS3 HSD17B3 HSD17B4 HSPA2 HTR4 HYCC1 ID3 ID4 IDH1 IDNK IFI27L2 IFT70A IFT74 IGDCC3 IGF2BP2 IGFBP5 IGSF5 IKBKB IKZF4 IL12A IL13RA2 IL17RB IL1RAP IL5 IL5RA IL7 INHBB INSIG1 INTU IP6K2 IPO8 IQGAP2 IRAG1 IRAG2 IRAK1BP1 IRF2 IRX1 IRX2 ISOC1 ITGA2 ITGA6 ITGB2 ITGB3BP ITGB5 ITGBL1 ITM2B JADE3 JAK1 JRKL KCNA4 KCNE3 KCNE4 KCNIP2 KCNJ15 KCNN2 KCTD18 KCTD4 KCTD6 KHDRBS1 KIAA1143 KIAA1614 KIAA2012 KIF12 KIF14 KIF23 KIF24 KIF6 KLHDC8A KLHL2 KLHL41 KLHL5 KLHL7 KRCC1 KRT33A LAMA1 LAMA3 LAMA4 LANCL2 LAP3 LAPTM5 LARP7 LAT2 LATS2 LAYN LCA5L LCK LCORL LCP1 LDLRAD3 LEPR LEPROT LGR4 LIMA1 LIPA LIX1 LMNTD1 LMO1 LOXL1 LPAR1 LPAR3 LPAR4 LPL LRAT LRATD2 LRGUK LRP10 LRRC1 LRRC10B LRRC17 LRRC19 LRRC3B LRRC63 LRRC72 LRRIQ3 LRRN1 LSS LXN LY6G6C LYAR LYN LYPD6 LYPD6B LYZL6 M6PR MAB21L2 MAGEL2 MAML2 MAOB MAP3K20 MAP4K4 MAP6D1 MAP7 MAS1 MASP1 MATN2 MCOLN2 ME3 METAP1 METAP1D METTL24 MEX3C MFAP4 MGAM MINAR2 MINPP1 MIPOL1 MLC1 MLF1 MLLT3 MMP14 MMP19 MMP28 MMS19 MNDA MNS1 MOG MORN3 MOXD1 MROH9 MS4A7 MS4A8 MSMO1 MTCH2 MTERF4 MTMR10 MTMR7 MTPN MTX2 MYCL MYH6 MYO16 MYO5B MYOM1 NAAA NABP1 NADK2 NAF1 NANOS1 NBN NCAPG2 NCBP1 NCKAP1 NCKAP1L NCKAP5 NCR3 NDN NDNF NDST4 NECAP2 NEDD4 NEK6 NELL1 NEO1 NEURL1B NEUROD1 NEUROD2 NEUROD6 NEUROG2 NFE2L2 NFE2L3 NFIB NFYA NHLH2 NHSL1 NIPSNAP3A NMB NMNAT3 NMUR2 NOG NOX3 NPC1 NPC2 NPFFR2 NPHS2 NPTX2 NPVF NPY1R NPY2R NPY5R NR2F2 NR3C2 NR4A3 NRG2 NRIP1 NRIP3 NRM NRP1 NRP2 NSDHL NSMF NSUN2 NSUN3 NTNG2 NTS NUP160 NUP35 NXNL2 NXPE3 NXT2 OAS3 OLFML1 OLIG3 OLR1 OR2B11 ORAI1 OSGIN2 OSMR OSTC OTUD4 OTULINL OTX2 P2RY12 P2RY13 P4HA2 PAGE4 PALLD PALMD PAPSS1 PAQR9 PARD3 PARD3B PARP12 PARP8 PARVA PBXIP1 PCDH18 PCDHB4 PCOLCE2 PCP4 PCSK5 PCTP PDE6B PDGFC PDIA3 PDLIM3 PDLIM5 PECR PEX1 PGD PHGDH PHLPP1 PHYHD1 PI15 PI16 PIGN PIGP PIK3CG PKD2L2 PKHD1 PKP2 PKP4 PLCB2 PLEKHA2 PLEKHA7 PLK2 PLPPR1 PLPPR4 PLXNB3 PM20D2 POLQ PON3 POPDC1 POPDC3 POU2AF3 PPARG PPAT PPFIA2 PPP1R10 PPP1R17 PPP1R18 PPP1R1A PPP2CB PPP3CA PPP4R4 PRDX1 PRIMA1 PRKAG2 PRKCQ PRKD1 PRKRA PRLR PRMT6 PROC PROS1 PROX1 PRPF38B PRPSAP2 PRSS12 PRSS23 PSAT1 PSD PSD2 PSMD6 PSTK PTGFR PTH2R PTK2 PTK2B PTN PTPDC1 PTPN13 PTPN7 PTPRC PTPRE PTPRG PTPRZ1 PTTG1IP PUS10 PWWP3B PXDC1 PYCR3 RAB10 RAB11A RAB38 RAD23B RAG1 RAI14 RALA RARRES1 RARRES2 RASL12 RAVER2 RBM11 RBM46 RBP3 RDX RELN RFX4 RGS14 RHBDD1 RHOU RIPOR2 RIPPLY1 RIPPLY2 RIT2 RNASE10 RNASE4 RNF182 RNF2 RNF212 ROR1 RPA2 RPE65 RPGR RPL22L1 RREB1 RRP15 RSPH3 RSPH9 RSPO3 RTP3 RTP5 RUFY4 RUNX1 RXRG RYR3 SAMD13 SAMD3 SAMSN1 SASH1 SBSPON SCOC SCP2 SCUBE2 SDC2 SDCBP SDE2 SEC22A SEC24B SEC61B SECISBP2 SEMA3B SEMA3D SEMA3E SEMA5B SERINC2 SERINC4 SERINC5 SERPINA3 SERPINB13 SEZ6 SFT2D2 SGK1 SH3BGR SH3BGRL SH3GLB1 SH3RF1 SHF SHMT1 SHTN1 SIGMAR1 SIMC1 SIRPB2 SLA SLAIN1 SLC10A4 SLC12A7 SLC13A4 SLC14A1 SLC15A2 SLC16A2 SLC17A8 SLC18B1 SLC22A3 SLC22A5 SLC25A13 SLC28A1 SLC2A10 SLC2A5 SLC35D2 SLC35F2 SLC35F5 SLC4A4 SLC4A7 SLC7A3 SLCO4C1 SLIT3 SMARCAD1 SMCO4 SMIM10L2A SMIM15 SMKR1 SMO SNAP23 SNED1 SNTB1 SNX1 SNX2 SNX22 SNX6 SOFU1 SOWAHA SOX2 SOX9 SP110 SPARC SPART SPATA18 SPEF2 SPHKAP SPICE1 SPIDR SPMIP2 SPOCK3 SPON1 SPP1 SPTLC1 SRFBP1 SRGAP1 SS18 SSTR1 ST18 ST6GALNAC3 ST6GALNAC5 ST6GALNAC6 ST7 STC1 STIM2 STK32B STOM STRADB STT3B STX6 STXBP3 SUB1 SUCO SUMF1 SUSD1 SUSD4 SVOPL SYCP2L SYK SYNE1 SYNPO2 SYNPR SYPL1 TADA2B TAF1B TANC1 TARS1 TASL TBC1D14 TBC1D31 TBC1D32 TBPL1 TBXAS1 TCF21 TCP11L2 TDRD9 TDRP TENM2 TEX9 TF TFDP1 TGFA TGFB2 TGIF1 THAP9 THNSL1 THSD7B THUMPD3 TIAM1 TIGD4 TIPE3 TJP2 TLR1 TLR10 TLR2 TMBIM1 TMED10 TMED2 TMEFF2 TMEM106A TMEM120A TMEM128 TMEM165 TMEM167A TMEM168 TMEM215 TMEM229A TMEM33 TMEM35A TMEM43 TMEM61 TMEM63A TMEM64 TMEM68 TMEM74 TMIE TMT1A TNC TNFRSF11B TNFRSF19 TNFRSF21 TNPO1 TNS3 TOR3A TP53BP2 TP53I11 TP63 TRAF3IP2 TRAF6 TRAIP TRAM1L1 TRIM2 TRIM24 TRIM36 TRIM38 TRIP13 TRPA1 TRPC4 TRPC6 TSPAN18 TSPAN2 TSPAN33 TTC13 TTC8 TTPA TTR TUSC3 TXNIP TYMS UBE2E1 UBE2E2 UBE2E3 UBE2U UBE3A UBL3 UBR7 UCHL3 UGT8 USO1 USP25 USP47 USP53 VANGL1 VANGL2 VCAN VGLL3 VRK1 VRK2 VWA5A VXN WASF1 WDFY3 WDR19 WDR38 WDR5B WEE1 WEE2 WHRN WIPF1 WNT2 WRN XG XIRP2 XPNPEP2 XPO5 YAP1 YES1 YTHDF2 ZBTB9 ZC3H14 ZC3H15 ZCCHC12 ZCCHC24 ZCCHC4 ZCWPW1 ZDHHC3 ZEB2 ZFAND3 ZFAND6 ZFHX4 ZFP36L1 ZFPM2 ZFR ZHX2 ZIC1 ZMYND15 ZNF189 ZNF436 ZNF462 ZNF608 ZNF639 ZNF664 ZNF706 ZNF804A ZSWIM2

Column: 41467_2020_14368_MOESM10_ESM.xlsx-Sheet1-Unnamed_1
Caption: functional categories were not significantly enriched in these genes (gene list in Supplementary Data 6–**7**)  Dataset 7
Genes (124): AADACL3 ACTG2 ADAMTS2 ADGRG2 AGTR1 ANXA2 ARHGAP36 BAIAP3 BEST3 BHMT BICC1 BTG1 CAPN14 CAPN6 CCDC198 CCDC85A CD8B CECR2 CERS3 CHRM5 CLIC6 CNGB1 CPNE7 CRHR2 CROCC2 CRYGA CYP19A1 CYP26A1 DACH1 DBH DCLK3 DENND2C DKK2 DLK1 DRD5 DUOX1 ECEL1 EHF EVA1A EVC FAM124B FMOD FOLR1 FRK GALNT5 GCNT4 GJD3 GPHB5 GPR101 GPR50 GPRIN2 GRM2 GRP GSG1L HDC HSF2BP HTRA4 IDO1 IL1RAP IRS4 IRX1 IRX3 ISLR2 KCNH4 KIAA1614 KLHL1 KLRB1 LAD1 LAMA3 LAMP5 LCK LGR5 LGR6 LRRC17 MAB21L2 MUC15 MYO5C NAALAD2 NDST4 NOX3 NPPA NPY1R NR2F2 NR5A2 NRG1 NTF3 NTS OLFM4 OSTN OTX2 OXER1 PCBP3 PIRT PLEKHG4 PLK5 PPP1R1A PRR15 ROR1 RXFP1 SCARA5 SCGN SERPINB5 SERPIND1 SERTAD4 SH2D4B SLC13A4 SLC22A16 SLC22A8 SLC28A3 SLC29A4 SNED1 SSTR5 STAC SULF1 TACR1 TCF21 TLL1 TNMD TOX TRDN TRPC6 TTR TWIST1 VGLL2

Column: 41467_2020_14368_MOESM15_ESM.xlsx-Sheet1-Unnamed_7
Caption: Dataset 12
Genes (1580): AAAS AADAT AATF ABCA12 ABCC3 ABCF1 ABCF2 ABHD12B ABHD16A ABLIM2 ABRA ABTB3 ACACA ACBD4 ACER1 ACHE ACKR3 ACR ACSBG1 ACTA1 ACTN1 ACTN4 ACTR1B ACTR5 ADAM18 ADAM19 ADAM23 ADAMTS12 ADAMTS15 ADAMTS16 ADAMTS2 ADAMTS8 ADAMTSL2 ADAMTSL3 ADARB1 ADCK2 ADCY2 ADD1 ADGRA1 ADGRD1 ADGRF4 ADGRG6 ADGRL2 ADO ADRA2B ADRB1 ADSS1 ADTRP AEBP1 AFM AFP AGK AGPAT2 AGRN AIRE AKAP12 AKTIP ALAS1 ALDH1A2 ALDH1B1 ALPL AMIGO1 AMIGO2 ANGPTL8 ANK1 ANKRD22 ANKRD24 ANKRD34A ANKRD34B ANKRD34C ANKRD50 ANO10 ANO4 ANO7 ANXA5 AP1S1 AP1S2 AP2M1 AP3M2 AP4M1 APBA3 APC2 APOBEC2 APOLD1 AQP11 ARAP2 ARAP3 ARHGAP10 ARHGAP32 ARHGAP33 ARHGAP9 ARHGEF15 ARHGEF17 ARHGEF2 ARIH1 ARK2N ARL4A ARL4C ARL4D ARMC9 ARNT2 ARPC5L ARPP19 ARPP21 ARSI ASAP1 ASAP2 ASB13 ASB6 ASGR1 ASIC4 ASS1 ASTN2 ASXL3 ATCAY ATF6B ATG16L1 ATG3 ATG7 ATL2 ATP1A1 ATP1B2 ATP1B3 ATP4A ATP5F1A ATP6V0A1 ATP6V1B2 ATXN7L3 AUNIP BACH2 BAG6 BAIAP2L2 BAZ1B BBC3 BBS7 BCAP29 BCAS3 BCL2L13 BDKRB1 BDKRB2 BECN1 BEND5 BHLHE40 BLVRA BMAL1 BMP4 BMP5 BMPER BORCS5 BRD8 BRD9 BRI3BP BRINP2 BRPF3 BRSK1 BSG BTC BUB1B C12orf42 C12orf75 C12orf76 C14orf39 C17orf107 C18orf54 C19orf47 C1QTNF1 C1QTNF2 C1S C1orf115 C1orf74 C2CD2 C2CD4C C2orf80 C3orf18 C3orf80 C6orf141 C9orf153 CA10 CA11 CABLES1 CABP1 CABP5 CACNA1A CACNA1G CACNA2D2 CACNB1 CACNB2 CACNG2 CACNG7 CALHM2 CAMK1G CAMK2G CAMKK1 CAMKK2 CAPN11 CAPN12 CAPS2 CARD19 CAST CAVIN3 CBLN2 CBLN4 CCAR2 CCDC102B CCDC136 CCDC149 CCDC177 CCDC183 CCDC184 CCDC3 CCDC69 CCDC83 CCDC9 CCK CCKBR CCM2 CCN2 CCNB2 CCND1 CCND2 CCNDBP1 CCNI CCNI2 CD101 CD164L2 CD300E CD53 CD83 CD96 CDC25A CDC34 CDC37 CDC42BPB CDC42SE2 CDC6 CDH10 CDH18 CDH22 CDH24 CDH6 CDK18 CDK5R1 CDK5R2 CDKN1A CDKN1B CDKN2D CDR2L CDV3 CEBPE CEP43 CEP57L1 CEP70 CERCAM CFAP20DC CFAP46 CFAP58 CFHR5 CHAF1B CHD5 CHGA CHIT1 CHML CHRM2 CHRM3 CHRM4 CHRNA2 CHRNA4 CHRNA6 CHST10 CIAPIN1 CIART CISH CIT CITED2 CITED4 CIZ1 CKAP2L CKAP4 CLASRP CLCNKA CLIC6 CLNS1A CLPB CLPTM1 CLSTN3 CMKLR1 CMTM8 CMYA5 CNIH1 CNKSR3 CNST CNTN3 CNTN4 CNTN6 COBL COG2 COL12A1 COL13A1 COL26A1 COL5A2 COL6A1 COL8A1 COLGALT1 COLGALT2 COMTD1 COPS7B CORO2A CORO6 CPA6 CPLX1 CPLX3 CPNE5 CPNE9 CPS1 CRABP2 CRCP CREB3 CRH CRHBP CRTAP CRY2 CSGALNACT1 CSRNP1 CSRNP2 CTC1 CTNNA1 CTNNBIP1 CTNND2 CTPS1 CTSB CTSL CUX1 CUX2 CXCL14 CXCR1 CXXC4 CXXC5 CYP11A1 CYP19A1 CYP26B1 CYP2S1 CYRIB CYS1 CYTH2 CYTH3 DAB2IP DACT2 DAGLB DBF4 DBH DBP DCAF11 DCAF6 DCBLD2 DCDC2 DCHS2 DCLRE1A DCN DCPS DDB2 DDX1 DDX23 DDX24 DEDD2 DELE1 DENND3 DENND4B DEPDC1 DEPDC5 DGKA DHDH DHPS DHRS11 DHRS7C DHX16 DIRAS1 DIRAS2 DLD DLG1 DLST DLX1 DMKN DMP1 DMRT2 DMTN DNAJB13 DNAJB2 DNAJC21 DNAJC5G DNM1 DOC2A DOCK3 DOK5 DOK7 DPF1 DPH3 DPP10 DPP4 DPY19L1 DPYS DRC1 DRD1 DRD5 DSC1 DSCAM DSG2 DSG3 DSPP DUSP10 DUSP14 DUSP16 DUSP6 DUSP7 DUSP8 DYNC1LI1 DYRK4 DYSF E2F1 ECM1 EFCAB3 EFNA5 EGR1 EGR2 EI24 EIF4E1B EIF4E2 EIF4ENIF1 EIF4H EIF5 ELAPOR2 ELAVL2 ELAVL4 ELFN1 ELMO1 ELP1 ENGASE ENO2 ENSA ENTPD4 ENTREP3 EPB41 EPB41L2 EPB41L3 EPB41L4B EPHA3 EPHA8 EPHB3 EPHB6 EPHX4 EPN3 EPOP ERF ERFE ESRP1 ESRRG ESYT1 ETS1 ETS2 ETV5 ETV6 EVA1A EVPL EXOC3 EXOC3L4 EXOSC3 EXT1 EZH2 F7 FAF1 FAM131B FAM163B FAM220A FAM221A FAM3B FAM43A FAM53B FAP FASTK FASTKD5 FAXC FBLN7 FBXL2 FBXO15 FBXO27 FBXO32 FBXO9 FBXW7 FCER2 FCHSD1 FCN3 FEN1 FERD3L FGF10 FGF12 FGF18 FGF22 FGF9 FGFRL1 FGGY FHIP2B FHL2 FHL3 FHOD3 FIZ1 FLRT1 FLRT2 FLT3 FMNL3 FNBP1L FNDC1 FNDC10 FNDC4 FOSB FOXF2 FOXJ2 FOXL2NB FOXO3 FOXP2 FOXP4 FOXRED2 FRAS1 FREM3 FRMD5 FRMPD1 FRMPD2 FRS3 FSCN1 FSIP1 FSTL4 FSTL5 FTCD FXR2 FXYD6-FXYD2 FXYD7 FYB2 GABBR1 GABBR2 GABRA1 GABRA6 GABRD GAD1 GAD2 GADD45B GADL1 GALNT12 GALNT2 GALNTL6 GAP43 GATA4 GCA GCHFR GCN1 GCNT4 GFPT2 GFRA2 GGN GGNBP2 GHDC GIPC1 GJA4 GJC3 GLCCI1 GLIPR1 GLIPR1L1 GLMN GLP2R GLRA3 GLRB GLRX2 GLS GLT1D1 GMNC GMNN GNB1 GNG4 GNL1 GOLGA2 GOT1 GPBP1 GPER1 GPN1 GPR137C GPR149 GPR21 GPR3 GPR55 GPR6 GPR61 GPR68 GPR88 GPRC5A GPRC5D GPSM1 GPX4 GREM2 GRIA4 GRIK3 GRIN2D GRIN3A GRIP2 GRM2 GRM3 GRM4 GRM8 GRXCR2 GSG1L2 GTF2IRD1 GTPBP8 GUCY1B1 GULP1 GZMK H1-0 H3-4 HAMP HCN2 HCN4 HDAC4 HDAC5 HDAC9 HDGFL1 HECW1 HERC1 HES6 HEXB HGSNAT HHATL HIVEP1 HIVEP2 HMGA1 HOMER1 HOOK2 HPF1 HR HRH1 HRH2 HS3ST1 HS3ST3B1 HSCB HSD17B11 HSPB6 HSPBP1 HTR1B HTR1F HTR2A HTR3B HTR5A IARS1 IBSP ICA1 ICMT ID2 IDH2 IER2 IER3 IER5 IER5L IFITM10 IFNGR2 IFRD2 IFT57 IGFBP2 IGSF21 IGSF3 IL12RB2 IL17D IL1RN IL36G IL37 IMP3 INA ING2 INPP5A INPP5E INSYN2B IQCF2 IQCF5 IQGAP3 IQSEC1 IRAK1 IRAK2 IRF2BP1 IRF3 IRF5 IRF6 IRS1 ISCU ISLR ITGA11 ITGA9 ITGB1BP1 ITK ITPR1 IVNS1ABP IZUMO1 JADE2 JAG2 JAK3 JUNB JUND KALRN KANK2 KANK3 KAZALD1 KAZN KCNA2 KCNAB3 KCNB1 KCNB2 KCNC1 KCNC2 KCNC3 KCNH2 KCNH4 KCNH5 KCNH6 KCNH7 KCNIP1 KCNIP3 KCNIP4 KCNJ1 KCNJ11 KCNJ14 KCNJ4 KCNJ5 KCNK1 KCNK2 KCNK3 KCNQ5 KCNS2 KCNT1 KCNV1 KCTD8 KDM3A KDM4A KIAA1217 KIF11 KIF26A KIF3C KIF5A KIF5C KLC1 KLF10 KLF11 KLF2 KLF6 KLHDC2 KLHDC3 KLHDC9 KLHL1 KLHL18 KLHL23 KLHL38 KLHL8 KLK8 KMO KMT2B KRABD3 KRT2 KRT20 KRT5 KRT80 KRT81 KRT84 LAD1 LAMA2 LAMB1 LAPTM4B LARP1B LCN15 LDB2 LDHA LDHB LDLRAD4 LETMD1 LGALS7 LGALSL LGI2 LGI3 LGI4 LGMN LGR6 LHFPL5 LHFPL6 LHX2 LHX6 LIMK1 LIMS2 LIN37 LIN7A LINGO3 LMO3 LMO4 LMOD1 LMTK2 LONP1 LPCAT4 LPGAT1 LPIN3 LPO LRFN2 LRFN5 LRP8 LRRC4 LRRC47 LRRC4C LRRC59 LRRC75A LRRC8A LRRC8B LRRC8C LRRFIP1 LRRK2 LRRN4CL LRRTM3 LRSAM1 LSG1 LSM14B LTAP1 LTB LTK LYSMD1 LZTR1 LZTS3 MACIR MAEL MAFB MAFK MAGI1 MAN2A1 MAN2B2 MAP1S MAP2K1 MAP2K2 MAP2K3 MAP2K7 MAP3K12 MAP3K13 MAP4K2 MAPK11 MAPK13 MAPK4 MAPK9 MAPKAPK3 MAPRE2 MARK3 MC4R MCHR1 MCHR2 MCOLN3 MCRS1 MED16 MED9 MEF2A MEF2C MEF2D MEIS2 MELTF MEOX2 MEPE METRNL METTL21A METTL9 MGAT5B MGLL MICALL2 MIDN MISP MISP3 MKNK2 MKRN1 MKRN2 MKX MLIP MLLT1 MLXIPL MMS22L MORN1 MPC1 MPP1 MREG MROH1 MRPS18B MRPS30 MRRF MS4A6E MTCL1 MTHFD1L MTO1 MTUS2 MUC3A MYADML2 MYBPC2 MYH10 MYH13 MYH8 MYL10 MYLK MYO15A MYO19 MYO5C MYO9B MYOM2 MYRIP N4BP2L1 NAB2 NABP2 NANOS3 NAPA NARF NARS1 NAT16 NCALD NCEH1 NCK2 NCKIPSD NCOA5 NCOR1 NDEL1 NECAB3 NEDD9 NEFL NEK11 NEK2 NET1 NEU1 NEUROD4 NFIC NFKBIB NFKBIE NGB NGDN NGEF NHSL3 NIF3L1 NLK NLRP6 NMRK1 NMT1 NMU NOLC1 NOS2 NOS3 NOVA1 NOVA2 NPAS4 NPBWR2 NPM2 NPSR1 NR1D2 NR1H2 NR1I3 NR2C2 NR2F6 NR3C1 NR4A1 NRAP NRCAM NRSN1 NRSN2 NSD2 NSMAF NT5C1A NT5M NTAQ1 NTM NTN4 NTRK2 NUAK1 NUB1 NUDT3 NUDT4 NWD2 NXPH1 NXPH2 OAZ3 OCA2 OLFM1 OLFM2 OLFM3 OPN3 OPRM1 OSBPL10 OSBPL1A OSBPL3 OSBPL5 OSBPL6 OSTF1 OSTN OTOF OTOS OXCT1 P2RX3 P2RY14 PACSIN1 PAEP PAFAH1B2 PAH PAIP2 PAK1 PAM PANK4 PAPSS2 PAQR7 PARVG PASK PBX1 PC PCDH10 PCID2 PCK1 PCOLCE PCP4L1 PCSK1 PDE1B PDE1C PDE4B PDE4C PDE7A PDE7B PDE8B PDP1 PDXK PDZRN3 PEBP4 PELI3 PER1 PER2 PEX11B PGCKA1 PGK1 PHF24 PHLDA1 PHLDA2 PHLDB2 PHYHIPL PI4KA PIAS4 PID1 PIDD1 PIK3C2G PIK3R1 PINK1 PIP4K2B PIP5K1B PIP5K1C PIP5KL1 PITPNM2 PITPNM3 PKLR PKNOX2 PLA2G4A PLA2G4C PLA2G7 PLAG1 PLAT PLCB1 PLCB4 PLCH1 PLCL2 PLEKHD1 PLEKHG7 PLEKHH3 PLEKHM2 PLEKHN1 PLK3 PLSCR3 PLXDC1 PLXNA2 PLXNC1 PLXND1 PMEPA1 PMPCB PNMA1 PNMA2 PNOC PNPLA1 POGK POLD3 POLE3 POSTN POU6F1 POU6F2 PPARD PPARGC1A PPFIA3 PPIP5K1 PPM1H PPME1 PPP1R12C PPP1R15A PPP1R1B PPP1R21 PPP1R26 PPP1R7 PPP2R2B PPP2R2C PPP3CC PRAG1 PRDM2 PREP PREX1 PRIM2 PRKCB PRKCZ PRKRIP1 PRMT8 PRPS2 PRR36 PRRT3 PRRT4 PRUNE1 PTCD2 PTCHD4 PTGER4 PTGFRN PTGR3 PTGS1 PTGS2 PTP4A1 PTPN3 PTPN9 PTPRM PTPRN PTPRR PTPRT PTTG1 PVALB PVRIG PWP1 PYCR1 QRFPR QRICH1 R3HDM1 R3HDM2 RAB17 RAB27A RAB37 RAB3B RAB3GAP1 RAB42 RAB4A RABEPK RABIF RAD23A RAI1 RALYL RANBP17 RANBP9 RARA RARB RASD1 RASGEF1B RASGEF1C RASGRF2 RASIP1 RASSF3 RASSF5 RB1CC1 RBBP4 RBFOX3 RBM18 RBM20 RBM38 RBM48 RBMS1 RBMS2 RBP5 RBPJ RCAN1 RCAN2 RCHY1 RCOR2 RCVRN RDH12 REEP5 RELL2 RELT RERE RETREG2 RFC2 RFTN1 RGS2 RGS4 RGS5 RGS6 RGS7 RHAG RHCG RHEBL1 RHOBTB1 RHOBTB2 RIMS3 RND1 RND2 RNF144A RNF152 RNF220 RNF26 RNF43 RNF8 RORB RPH3A RPP25 RPS6KA2 RPS6KA4 RRM2B RSPO2 RTN1 RTN2 RTN4 RTN4IP1 RTN4RL1 RTN4RL2 RTP1 RXFP1 RXRB S1PR3 SACK1G SAE1 SAMD14 SATB2 SCG2 SCGN SCN1A SCN1B SCN5A SCRN1 SCRT1 SDK1 SEC16B SEC24D SEL1L3 SELP SEMA3A SEMA3C SEMA3F SEMA6C SEMA6D SERPINB5 SERPINE2 SERPINI1 SERPINI2 SERTAD1 SESN1 SH2B3 SH2D3C SH2D5 SH3BGRL2 SH3BP5L SH3KBP1 SH3PXD2B SH3RF2 SHC4 SHD SHKBP1 SHROOM3 SIAH2 SIAH3 SIK1 SIPA1L2 SIRT5 SIRT6 SLC12A5 SLC18A1 SLC19A1 SLC20A1 SLC25A25 SLC25A27 SLC26A4 SLC26A8 SLC27A4 SLC29A1 SLC32A1 SLC35C1 SLC35F1 SLC35F3 SLC37A1 SLC37A4 SLC38A11 SLC39A14 SLC39A8 SLC45A1 SLC45A4 SLC4A1AP SLC5A6 SLC5A8 SLC68A1 SLC6A1 SLC6A17 SLC8A3 SLCO2A1 SLF1 SLFN12L SLX9 SMAP2 SMARCA2 SMARCA4 SMARCC2 SMG5 SMIM32 SMIM43 SMYD2 SNAP25 SNCAIP SNCB SNN SNTG2 SNX10 SNX31 SOCS3 SOD2 SORCS1 SOSTDC1 SOWAHB SP6 SP8 SPAG4 SPAG6 SPARCL1 SPATA20 SPATS2L SPC24 SPHK2 SPINK5 SPMAP2 SPRED1 SPRED3 SPRY4 SPTBN4 SPTSSB SQSTM1 SRARP SRP68 SRPK1 SRPK2 SRPK3 SRSF8 SSBP3 SSC5D SSH3 SSTR3 SSUH2 ST3GAL1 STAC2 STARD13 STARD6 STAT6 STAU1 STAU2 STC2 STEAP2 STK17A STK31 STK40 STKLD1 STMN1 STMND1 STN1 STRBP STX19 STX1A STXBP1 STYK1 SULF1 SULT2B1 SULT4A1 SUPT16H SURF4 SV2A SV2B SYN3 SYNC SYNDIG1L SYNGR1 SYNGR4 SYT1 SYT12 SYT13 SYT7 SYTL2 TAC1 TAC3 TAF4B TAF5 TAF6 TAGLN3 TAMALIN TAPBP TBC1D17 TBC1D2 TBCC TBR1 TBX15 TBX18 TCAF2 TCF7 TCIM TCIRG1 TCN1 TDRD6 TEC TECRL TENT4A TERT TESPA1 TFPT TFR2 TGFBI TGM2 THEMIS THRB THTPA TIAM2 TIGAR TLE1 TLE2 TLE4 TLN2 TM6SF1 TM9SF4 TMEM108 TMEM132C TMEM132D TMEM132E TMEM145 TMEM196 TMEM200B TMEM200C TMEM233 TMEM38A TMEM44 TMEM53 TMOD1 TMPRSS11F TMTC4 TMUB2 TNFRSF11A TNFRSF18 TNFSF13 TNFSF14 TNIP3 TNK1 TNN TNNT1 TNNT3 TOLLIP TOM1L1 TOMM40L TOX TPBG TPD52L1 TRABD2A TRAF2 TRAF5 TRAPPC13 TRDN TRERF1 TRIB1 TRIB2 TRIM26 TRIM29 TRIM55 TRIM72 TRPC3 TRPM4 TRPV1 TRPV2 TRPV3 TRPV6 TSC22D1 TSEN54 TSHZ2 TSHZ3 TSKS TSKU TSLIG3B TSLIG3C TSPAN1 TSPAN5 TSPAN9 TSTD2 TTBK1 TTBK2 TTC39B TTI2 TTYH3 TUBGCP4 TULP2 TWIST1 TYRO3 TYW2 UAP1 UBA2 UBAP1 UBAP2 UBE2B UBE2G1 UBE2L5 UBE2O UBE3D UBLCP1 UBQLN4 UBXN10 UGP2 ULK1 UMODL1 UNC45B UPP1 URGCP USP19 USP43 UTRN UTS2R VAMP2 VARS1 VAV2 VDAC1 VGF VGLL2 VIP VIPR1 VIPR2 VMA22 VOPP1 VPS26B VSIG8 VSNL1 VSTM2A VWA7 VWC2 VWC2L VWDE WARS1 WDR41 WDR64 WFDC1 WFDC10A WFDC2 WFS1 WNT1 WNT7A WSCD1 WTIP WWOX YARS1 YJU2B YPEL1 YPEL2 YPEL4 ZBTB17 ZCCHC2 ZDHHC8 ZFP64 ZFYVE9 ZMAT4 ZMIZ2 ZNF106 ZNF142 ZNF239 ZNF250 ZNF35 ZNF365 ZNF367 ZNF385B ZNF385D ZNF394 ZNF496 ZNF512 ZNF526 ZNF541 ZNF584 ZNF623 ZNF687 ZNF703 ZNF804B ZNF865 ZSCAN21 ZSCAN9 ZSWIM4 ZYX

Column: 41467_2020_14368_MOESM9_ESM.xlsx-Sheet1-Unnamed_1
Caption: functional categories were not significantly enriched in these genes (gene list in Supplementary Data **6**)  Dataset 6
Genes (561): ABCA8 ACTC1 ACVR2A ADAMTS20 ADAMTS4 ADAMTS5 ADCY3 ADGRD2 ADGRG7 ADRA2B AFMID AK5 AKAP14 ALKAL2 ALOX12B AMELX ANGPTL7 ANKRD33B ANKRD55 ANKRD66 ANKUB1 ANLN AP1M2 AR ARAP3 ARHGAP36 ARHGAP44 ARHGAP6 ARMC3 ASPRV1 ATP12A ATP7B B3GALT5 BAIAP3 BCAS1 BCHE BCL2 BHLHE22 BMP4 BRI3BP BRIP1 BTG1 C10orf120 C10orf90 C1QL3 C1orf141 C20orf202 C22orf15 C2CD4C C3orf80 C6orf118 C7orf33 C7orf57 CA14 CA2 CA3 CA6 CACNA1S CALCB CALCR CAMK2D CAPN6 CAPN8 CAPSL CARD18 CARNS1 CARTPT CATIP CATSPER4 CBLN4 CBR1 CCDC150 CCDC152 CCDC170 CCDC60 CCDC81 CCK CD247 CD27 CD300E CD9 CD96 CDC42EP2 CDH15 CDH19 CDHR1 CDHR2 CDKN1A CDKN2C CDR2L CEP295NL CFAP107 CFAP144 CFAP161 CFAP44 CFAP45 CFAP95 CFL2 CHGA CHRM3 CHST8 CIB4 CIMAP2 CIMIP2B CIMIP2C CIMIP7 CITED1 CLCA1 CLCA2 CLCN1 CLDN11 CLDN16 CLDND1 CLMN CLMP CLRN1 CMTM2 CMTM5 CNDP1 CNGB1 CNP CNPY1 CNTN2 COL28A1 COL4A5 COL9A2 CPA4 CPA5 CPLX3 CPM CPNE7 CR1 CRH CRHBP CRIP3 CROCC2 CRYAB CRYBB3 CSGALNACT1 CST7 CTNNA3 CXCL1 CYB5R2 CYGB CYP19A1 CYP4F22 CYS1 DACH2 DBNDD2 DCAF12L1 DCAF12L2 DDB2 DGKD DGKG DIRAS3 DLEC1 DMKN DNAAF1 DNAAF6 DNAI3 DNTT DPT DRC12 DRC3 DRC7 DSC1 DSC2 DSP DUSP22 DUSP4 DYTN EFCAB3 ELAVL4 ELOVL1 EMILIN2 ENPP2 ENTPD3 EPB41L4B ERAS ERMN ESPL1 ESRRB F13A1 F2R FA2H FAM107B FAM163B FAM81B FASLG FBLN7 FBN2 FBP1 FBXO40 FFAR4 FGF10 FHAD1 FIMP1 FNDC7 FOLH1 FOXJ1 FOXO6 FREM3 FRRS1 FST FUOM FZD9 GABRR1 GADL1 GALNT5 GALNT6 GALR1 GASK1A GBA3 GCHFR GCNT1 GCNT4 GDA GDNF GHSR GIPR GJB1 GJC2 GLDN GLRA3 GNG8 GPAT2 GPIHBP1 GPR143 GPR150 GPR179 GPR37 GPRIN1 GPRIN2 GREB1L GRIN2B GRIN3A GRIN3B GRM5 GRPR GSC2 GSTA5 GUCA1A GUCY2D H2AC7 HAP1 HAPLN4 HCRTR2 HES7 HGF HHATL HIP1R HOATZ HPCAL1 HPDL HPN HPSE2 HSD11B1 HSD11B2 HTR2C HTRA3 IGSF9B IL12RB1 IL17RE IL5RA IMPG2 INSYN2B IRS4 IRX1 IRX3 ITGA2B IZUMO1 JUP KCNC4 KCNH8 KCNK10 KIAA1210 KIF24 KIF4A KLHDC8A KLHDC8B KLHL4 KLK6 KRT1 KRT77 KRT82 LAMA3 LHB LIPA LIPG LIX1 LPAR1 LPAR2 LPAR4 LRFN2 LTB LY6G6D LY6H MAB21L4 MAG MAGEL2 MAL MANSC4 MARCKS MAT1A MATN4 MBP MC4R MCHR1 MCIDAS MCOLN3 MCTP1 MDFIC2 MEIOB MEIS1 MEIS3 MEPE MFSD2B MKX MLPH MMP1 MMRN1 MOBP MOG MORC1 MORN3 MPO MPPED1 MROH2A MYBPC3 MYCL MYL7 MYO16 MYOC MYRF MYRIP NDRG1 NDST4 NECAB3 NEU4 NEXMIF NEXN NGFR NHLH1 NIPAL1 NIPAL4 NKAIN1 NKX3-1 NMB NNAT NOS1AP NPC1L1 NPFFR2 NPPA NPPC NR4A1 NTRK2 NTS NTSR1 NXNL2 ODAD2 OPALIN OPTC OR4A15 OR4A5 OTOP1 OTX1 PAK3 PALMD PAPPA PATL2 PCSK1 PDE1A PDIA2 PEX5L PGA4 PI15 PIP4K2A PKHD1 PKLR PLD5 PLD6 PLEKHD1 PLEKHG3 PLEKHH1 PLLP PLP1 PLS3 PMFBP1 PNCK PNMA5 PNMA6F PRKAG3 PRKCQ PROK2 PRR15 PRR18 PRSS33 PRSS36 PSCA PTER PTGER3 PTHLH PTPN3 PTPRQ PTPRT PTPRU PVALB PVRIG QDPR RADX RAI2 RASGRP3 RASSF9 RBM20 RDH8 REEP3 RELT RESP18 RHBDL2 RHOU RIBC2 RNF150 RNF152 RNF212 RPP25 RPRM RRM2 RSPO3 RTBDN RTKN RTL9 RTN4RL2 RTP5 RXFP2 S1PR5 SAG SAMD14 SBSN SCN10A SCX SEC16B SELENOI SEMA3A SEMA3D SEMA7A SERPINA12 SERPIND1 SERTM1 SEZ6L SFTPC SH2D4A SH2D6 SH3TC2 SHANK1 SHH SLC15A3 SLC17A6 SLC18A1 SLC18A3 SLC22A2 SLC27A2 SLC27A3 SLC27A6 SLC28A1 SLC31A2 SLC47A2 SLC5A11 SLC5A4 SLCO4C1 SLCO6A1 SLIT1 SMIM32 SMPX SNAI2 SNAI3 SNTG2 SPA17 SPAG17 SPMIP2 SPP1 SSTR1 ST3GAL6 ST6GAL2 STK32B STK33 SV2C SYT10 TAC3 TAF7L TAFA1 TAFA2 TBKBP1 TCAP TCERG1L TECRL TESPA1 TEX12 TF TG TH THSD7A TIMD4 TJAP1 TLL2 TMC7 TMEM125 TMEM144 TMEM178B TMEM191C TMEM200A TMEM215 TMEM225 TMEM235 TMEM278 TMEM95 TMEM98 TMPRSS4 TMPRSS6 TMPRSS9 TNFAIP6 TNFRSF11B TNR TOGARAM2 TRAIP TREM1 TRHR TRIM17 TRIM55 TRIM59 TRPA1 TRPC3 TRPC6 TRPM1 TRPM8 TSPAN15 TSPAN18 TTC22 TTC9B TTLL6 TTYH2 TUBA4B TYMP TYMS UGT3A2 UGT8 VIPR1 VSNL1 VSTM4 VWA5A VWC2L WDR38 WIPF1 WNT16 WNT7A XYLB ZBBX ZCCHC12 ZNF474 ZNF662 ZPLD1 ZYG11A

Column: 41467_2020_14368_MOESM8_ESM.xlsx-Sheet1-Unnamed_1
Caption: only. We identified a gene module (Occipital module, 230 genes, Fig. 3d, Supplementary Data **5**)  Dataset 5
Genes (200): AADAT ABI3BP ADAMTS17 AFM ANKRD13A ANKRD27 ANKRD34C ARHGAP24 ARK2N ART3 ASB14 ASB5 ATOSA ATP8B1 BACH2 BEND7 BMAL1 BMF BMP4 C19orf12 CBX8 CCDC136 CD48 CD83 CDC42EP3 CDC42SE1 CEMIP CENPF CHRM2 CHRNA3 CHRNA5 CISH CITED2 CLDN1 CLMP CMKLR1 CNTN5 COCH COL12A1 COL14A1 CPA6 CRISPLD1 CRTAC1 CTTNBP2 DIPK2A DNAH8 DPP4 EFNA1 ENTREP2 EPB41 ETV4 EYA1 FAP FMC1-LUC7L2 FRMD5 FSTL1 GALR1 GAS2 GCNT1 GLCCI1 GLDN GPD1L GPRIN3 GRB2 GRHL2 GRM4 GSAP HHLA2 HPSE2 HR HS3ST1 HTR1B HTR2A IER5 IFNLR1 IFT122 IL15 KBTBD4 KCNAB3 KCNH8 KDF1 KIF23 LHB LYSMD4 MAP3K13 MAT2A MATN4 MEF2A MLH1 MMP1 MSC MTBP MTERF4 MTFR1 MXRA8 MYCL MYD88 N4BP2L1 NDNF NDST4 NFKB1 NHLH2 NMU NOX3 NPNT NTN4 NTNG1 OLFML2A OR2B6 OSBP2 OSBPL6 OSTN PACSIN2 PATL1 PCID2 PCP4 PDE3A PDE7A PDE9A PDGFRL PDXDC1 PDZRN3 PEBP4 PF4V1 PHLDB2 PIBF1 PIP4K2C PITPNM1 PLCXD2 PLK5 PRDM1 PRDM8 PRPF3 PRR15 PTGR3 PVALB PXYLP1 RASGRF2 RBPJL RELT REV1 RIPK4 RNF144A RUNX2 SALL2 SAXO6 SDR16C5 SEMA3F SEMA6D SEPHS1 SGCG SHROOM3 SLC35F2 SLC35F4 SLC38A11 SLC38A4 SOCS2 SPTLC3 SSBP2 STAC STAMBPL1 STARD5 STC1 STK3 STX19 SULF1 SULT1C3 SULT2B1 SVOP SYBU SYS1 SYT6 TAFA2 TENM2 TIAM1 TMEM132E TMEM215 TRAK1 TRERF1 TRPA1 TRPC3 TSHZ1 TSHZ3 TUBE1 UACA UMODL1 UNC45B UTS2B VAV3 VXN WHRN YTHDF1 ZBTB34 ZCCHC8 ZFP28 ZGRF1 ZNF385B ZNF577 ZSCAN31 ZSCAN9
